Paper: PMC5026604
Gene lists read by software from the paper's tables and supplementary files (Rummagene). Names were converted to human gene symbols, whatever the organism studied; row order is not kept.

Column: v1.xml-Table_1-Gene
Genes (5): ACTN3, ENPP1, ESR1, PITX1, PITX2
